Paper: PMC6994417
Source: Rummagene, which extracts columns of genes from supplementary tables. Genes are given as human symbols even where the study used another organism, and not in the table's order.

Column: 41379_2019_279_MOESM1_ESM.docx-2-Gene_ref
Caption: Patients characteristics are summarized in Supplementary Table **S1**  Supplementary_File
Genes (91): ABL2, ADCK1, AFF4, ASXL3, ATM, AURKAIP1, BIRC6, BRD2, CARD11, CCAR1, CCND3, CD28, CD58, CDK12, CHD1, CHD2, CLIP1, COQ8A, CREB3L4, CREBBP, DAPK1, DCAF10, DDX20, DDX25, DDX3X, DDX55, DENND4B, DNMT3A, DPH5, EPHB6, FAF1, FAS, FAT1, GAK, GFI1, GORAB, HACD4, HDAC6, ING1, ITK, JAK3, KMT2C, KMT2D, LATS1, LMTK1, MAP3K2, MAPK15, MCM4, MDN1, MGMT, MIB1, MST1R, NFAT5, NFRKB, NINL, NOTCH1, NOTCH2, NUP133, PAX8, PDCD11, PDCD6, PDGFA, PIK3R1, PIK3R4, PLCG2, PRDM1, PRDM2, PTPN23, RAF1, RIN3, RIOK2, SETD2, SIT1, SMAD9, STK3, STK40, TCF12, TCF19, TCF4, TET2, TLR8, TLX3, TP53, TP63, TTC3, VAV1, VAV2, WDFY3, WNT5B, WNT8A, WNT9A

Column: 41379_2019_279_MOESM1_ESM.docx-3-Gene_ref
Caption: Patients characteristics are summarized in Supplementary Table **S1**  Supplementary_File
Genes (52): ABL2, ADCK1, AFF4, ASXL3, ATM, BIRC6, BRAF, CCR4, CDK12, CHD1, CHD2, CHD3, CREBBP, DAPK1, DDX20, DDX55, DNMT3A, DPH5, DUSP22, EPHB6, FAT1, HDAC6, IDH1, ING1, JAK3, KMT2A, KMT2C, KMT2D, LATS1, MAPK15, MBD4, MDN1, MST1R, MYC, NOTCH1, NOTCH2, PDCD11, PDGFA, PIK3R1, PLCG2, PRDM2, PTPN23, RIOK2, SETD2, STAT6, STK3, TCF4, TET2, TLR8, TP53, TP63, TTC3

Column: 41379_2019_279_MOESM1_ESM.docx-4-FAT1
Caption: Patients characteristics are summarized in Supplementary Table **S1**  Supplementary_File
Genes (5): FAT1, LATS1, STK3, TP53, TP63

Column: 41379_2019_279_MOESM1_ESM.docx-6-Genes_Up-regulated_in_FAT1_mutated_vs_FAT1_wild-type_cases_1
Caption: Patients characteristics are summarized in Supplementary Table **S1**  Supplementary_File
Genes (202): ABCB5, ABRA, ACTG2, ADCYAP1, ADH1B, AICDA, AKR1B15, AKR1C1, AKR1C2, ALDH1L1, ASPG, ATP1A2, ATP6V0D2, BCHE, BHLHA15, C10orf90, C14orf180, C16orf89, C8orf89, CALB2, CBLN2, CBS, CCDC73, CCL17, CCL18, CCL24, CCN5, CCNK, CD160, CEP295, CGA, CHI3L1, CHIT1, CIDEC, CMTM1, CNN1, COL6A5, COX7A1, CRACD, CRYAB, CRYBG3, CTNND2, CYP27B1, DAB1, DCAF12L1, DDN, DDX3Y, DES, DHRS2, DIO3, DNASE2B, EBLN2, EGFL8, EIF1AY, EIF2S3B, EIF4A1, ERICH2, ERICH6B, FAM13C, FAP, FAT3, FAXC, FCAR, FCRL4, FGF11, FRRS1, GABRR2, GATD3, GIMAP5, GJB2, GNG8, GPR15, GPR25, GRIA2, GSDMC, GSTM1, HMHB1, HOGA1, HOXA10, HOXA11, HOXA9, HOXC10, HS6ST3, HSPB6, HSPB7, HTR2A, ICOSLG, IGF2BP1, IGF2BP3, IGFN1, IL13RA2, IL23R, IL26, ITPRIPL2, JPH2, KCNE1, KDM5D, KLHL11, KLRK1, LDB3, LDHC, LEP, LINGO2, LMO3, LMOD1, LRFN2, LYZ, MAGEA9, MALL, MAPK4, MASP2, MATR3, MBOAT1, MINAR2, MMP12, MSH5, MT3, MYL9, MYOCD, NCR3LG1, NID2, NKX2-1, NLGN4Y, NOMO3, NPPC, NPTX2, NT5C2, NTS, OSR2, P2RY12, PALM2AKAP2, PASD1, PAX2, PCDHAC2, PCDHGC3, PCP4, PCYT1B, PI3, PKHD1, PLA2G2A, PLA2G4B, PLIN4, PMM2, PNCK, PNMA5, PNMT, POU3F2, PPP1R14A, PPP1R1A, PRKAA2, PROX2, PTCHD1, PTPN5, RBM20, RGPD8, RGS13, RHD, RIMBP2, RPS4Y1, RSPH6A, SAA1, SAGE1, SCG2, SCHIP1, SCT, SEC24C, SEL1L2, SH3BP5, SIGLEC6, SIK1, SLC19A3, SLC25A41, SLC35G3, SLITRK5, SP5, SUCNR1, SULT1C2, TAC4, TAS2R5, TENT5B, TFAP2C, TFF3, TMEM35A, TMSB4Y, TNMD, TRARG1, TRDN, TSTD2, TXNDC5, U2AF1, USP9Y, UTY, VWC2, WFDC2, ZBED6, ZFP57, ZFY, ZNF337, ZNF366, ZNF770, ZNF80, ZNF878
